Paper: PMC7991652
Source: Rummagene, which extracts columns of genes from supplementary tables. Genes are given as human symbols even where the study used another organism, and not in the table's order.

Column: 41598_2021_86068_MOESM7_ESM.xlsx-Molecular_Antisense-Genes
Caption: Supplementary Information 7
Genes (33): ABR ADAM12 AGRN ASIC2 ATL3 BATF3 CACNA2D3 CD163 COL9A2 EVPL FGFRL1 GMPPA IDH2 INHBA LINGO1 LRP6 MAN1C1 MED1 MFGE8 MGAT4B MYL6B NEFM NUDT9 PDE1C PLCD1 PPP1R1B PRKCH RAB12 RPH3AL RPP25 RPS2 S1PR5 VGF

Column: 41598_2021_86068_MOESM7_ESM.xlsx-Cellular_Antisense-Genes
Caption: Supplementary Information 7
Genes (25): AGRN ANP32A ASIC2 CD163 COL9A2 EVPL FIS1 FRMD4B GRK4 GSG1L IDH2 ITGA2B JADE2 LRP6 LYPD6B MAD1L1 MAN1C1 MED1 MFGE8 MYL6B NEFM PRKCH RAB12 RPS2 SND1
